Source: Rummagene, which extracts columns of genes from supplementary tables. Genes are given as human symbols even where the study used another organism, and not in the table's order.

Genes (9): ATXN2L BTN2A1 CXCR6 FOXM1 L1TD1 LAMP3 NQO1 RTN3 SGPL1
Column: 40199_2024_Article_523.nxml-Table_1-Gene

Genes (321): ABCB1 ABCC6 ABCG2 ABHD18 ABHD4 ACTN2 ACVR1B ADAM20 ADAMTS12 ADCY8 ADGRB2 ADGRG3 ADH6 AGBL2 AKR1D1 ALLC ALOXE3 ALX1 AOC2 AP4M1 ARAF ARHGEF1 ARHGEF40 ARHGEF5 ARK2N ASCL1 ASIC4 ATM ATP7A ATXN2L AVPR2 B4GALNT1 BABAM1 BBC3 BMERB1 BRD4 BST1 BTN2A1 C14orf132 C9 CA12 CASKIN2 CCDC81 CCR10 CCR3 CDKL1 CDKN1A CEACAM1 CEBPB CEBPE CHAD CHGA CHRM4 CHRNA10 CKB CLDN3 CLIP3 CMKLR1 CRNN CRYGB CUL7 CUX2 CXCR6 CYP27B1 CYP2A6 DDX1 DHTKD1 DKKL1 DLX5 DMWD DNAH17 DNAH7 DOC2A DRD2 DTX3 DUSP5 EFCAB14 EIF4A2 ENDOD1 ENPP4 EYA4 FADS3 FAM169A FANCE FBXO46 FCN1 FCN2 FGD1 FLNC FMO3 FOLR2 FOXE1 FOXM1 FRMPD1 FTCD FUT2 G0S2 GABBR1 GABRA4 GAPDHS GAS6 GBP1 GCAT GDF5 GLS2 GNA11 GP2 GPR173 GPR37 GPR45 GPR50 GPX3 GRM4 GRM8 GSTK1 GYS2 H2BC14 HABP2 HCN2 HDAC7 HDGF HDHD3 HFE HHEX HIF3A HMGXB3 HOXC10 HSD3B2 HTR1F IGFBP6 IGSF1 IL10 ILK ING3 INKA2 INTS11 JAM2 KCNB2 KCNJ11 KHNYN KPNA6 KRT35 L1TD1 LAMP3 LARP4B LDLRAD4 LEFTY1 LHX5 LILRA5 LRRTM2 LY6D MAB21L1 MAGEC2 MAP3K9 MAP4K3 MAPKAP1 MAZ MBD2 MEP1A MLYCD MMP19 MMP7 MOCOS MPIG6B MS4A12 MS4A2 MSC MSRA MTA1 MTCL1 MTHFD2 MTHFR MUC13 MUSK MYCT1 MYO1D NAMPT NAP1L2 NBEAL2 NCAPH2 NCOR2 NDUFAF1 NECTIN2 NEUROD4 NIPAL2 NKX3-1 NME5 NOX3 NQO1 NR1I2 NRG1 OPRL1 OR10C1 OR5I1 OSBP PARVB PCBP2 PCCB PDK2 PDXDC1 PEPD PEX13 PEX26 PHOX2B PIGQ PIH1D1 PIK3R2 PLA2G6 PLCB3 PNPLA6 POLA2 POLD1 PPT2 PRKAA1 PRKAB2 PRSS12 PSMB9 RAB30 RAD9A RARG RCAN2 RER1 RHD RHOH RHOT2 RIN3 RNASEL RPA4 RPH3A RPLP2 RTN3 RYR1 RYR3 S1PR1 SATB1 SCAPER SCARB1 SCNN1D SELL SEMG1 SERPINB3 SFI1 SGCD SGPL1 SH2D2A SHH SIGLEC7 SLC11A2 SLC17A3 SLC17A6 SLC1A2 SLC22A1 SLC22A3 SLC22A4 SLC2A2 SLC2A4RG SLC47A1 SLC47A2 SLC6A2 SLC6A4 SLC6A8 SLITRK3 SMARCD2 SMCO4 SNAP29 SPAG16 SREBF2 SRR SSTR3 STARD3 STARD8 STK11 STK16 STK3 STUM SULT1E1 SYNM TAAR2 TAL1 TAS2R9 TBX10 TCEAL4 TCF7L2 TCTN1 TLE6 TMEM11 TNFSF9 TNK1 TRAM2 TRPV2 TSHB TUBA3C TXLNG UBA6 UBE2L3 UBOX5 UCHL3 UEVLD UGT1A8 UMPS USP19 USP25 UVRAG VIL1 VWF WAC WDR19 WDR44 XPO7 XRCC1 YME1L1 ZFAND3 ZMYM3 ZNF358 ZNF692 ZNF750 ZNF80 ZNF804A ZNHIT2 ZNHIT3 ZSCAN32
Column: 40199_2024_523_MOESM2_ESM.xlsx-Sheet1-Supplement_2_Metformin_Drug_Sensitivity_and_Damaging_Mutation_by_using_PRISM_Repurposing_Primary_Screen_and_Damaging_Mutation_in_DepMap

Paper: PMC11554977
